Source: Rummagene, which extracts columns of genes from supplementary tables. Genes are given as human symbols even where the study used another organism, and not in the table's order.

Genes (19): ACAA1, ACOX1, ACOX3, FADS2, JMJD7-PLA2G4B, PLA2G10, PLA2G12A, PLA2G2D, PLA2G3, PLA2G4A, PLA2G4B, PLA2G4C, PLA2G4D, PLA2G4E, PLA2G4F, PLA2G6, PLAAT2, PLAAT3, PLB1
Column: loae018_suppl_Supplementary_Table_S2.xlsx-RAW_GSEA-Unnamed_1

Genes (53): AKR1C3, ALOX12, ALOX12B, ALOX15, ALOX15B, ALOX5, ALOXE3, CBR1, CBR3, CYP2B6, CYP2C19, CYP2C8, CYP2C9, CYP2E1, CYP2J2, CYP2U1, CYP4F3, CYP4F8, EPHX2, GGT1, GGT5, GPX4, HPGD, HPGDS, JMJD7-PLA2G4B, LTA4H, LTC4S, PLA2G10, PLA2G12A, PLA2G2D, PLA2G3, PLA2G4A, PLA2G4B, PLA2G4C, PLA2G4D, PLA2G4E, PLA2G4F, PLA2G6, PLAAT2, PLAAT3, PLB1, PRXL2B, PTGDS, PTGES, PTGES2, PTGES3, PTGIS, PTGR1, PTGR2, PTGR3, PTGS1, PTGS2, TBXAS1
Column: loae018_suppl_Supplementary_Table_S2.xlsx-RAW_GSEA-Unnamed_9

Genes (22): ACAA1, ACOT1, ACOT2, ACOT4, ACOT7, ACOX1, ACOX3, BAAT, ELOVL2, ELOVL5, ELOVL6, FADS1, FADS2, HACD1, HACD2, HADHA, HSD17B12, PECR, SCD, SCD5, TECR, YOD1
Column: loae018_suppl_Supplementary_Table_S2.xlsx-RAW_GSEA-Unnamed_17

Genes (42): AGPS, CEPT1, CHPT1, ENPP2, ENPP6, GAL3ST1, GDPD1, GDPD3, LPCAT1, LPCAT2, LPCAT4, PAFAH1B1, PAFAH1B2, PAFAH1B3, PAFAH2, PEDS1, PEDS1-UBE2V1, PLA2G10, PLA2G12A, PLA2G2D, PLA2G3, PLA2G4A, PLA2G4B, PLA2G4C, PLA2G4D, PLA2G4E, PLA2G4F, PLA2G6, PLA2G7, PLAAT2, PLAAT3, PLB1, PLD1, PLD2, PLD3, PLD4, PLPP1, PLPP2, PLPP3, SELENOI, TMEM86B, UGT8
Column: loae018_suppl_Supplementary_Table_S2.xlsx-RAW_GSEA-Unnamed_25

Genes (18): ACACA, ACACB, ACSBG1, ACSBG2, ACSF3, ACSL1, ACSL3, ACSL4, ACSL5, ACSL6, CBR4, FASN, HSD17B8, HTD2, MCAT, MECR, OLAH, OXSM
Column: loae018_suppl_Supplementary_Table_S2.xlsx-RAW_GSEA-Unnamed_33

Genes (37): ACAA1, ACAA2, ACADM, ACADS, ACADSB, ACADVL, ACAT1, ACAT2, ACOX1, ACOX3, ACSL1, ACSL3, ACSL4, ACSL5, ACSL6, ADH1B, ADH4, ADH5, ALDH1B1, ALDH2, ALDH3A2, ALDH7A1, ALDH9A1, CPT1A, CPT1B, CPT1C, CPT2, CYP4A11, CYP4A22, ECHS1, ECI1, ECI2, EHHADH, GCDH, HADH, HADHA, HADHB
Column: loae018_suppl_Supplementary_Table_S2.xlsx-RAW_GSEA-Unnamed_41

Genes (27): ACAA2, ACOT1, ACOT2, ACOT4, ACOT7, ECHS1, ELOVL1, ELOVL2, ELOVL3, ELOVL4, ELOVL5, ELOVL6, ELOVL7, HACD1, HACD2, HACD3, HACD4, HADH, HADHA, HADHB, HSD17B12, MECR, PPT1, PPT2, TECR, THEM4, THEM5
Column: loae018_suppl_Supplementary_Table_S2.xlsx-RAW_GSEA-Unnamed_49

Genes (54): ABHD16A, AGK, AGPAT1, AGPAT2, AGPAT3, AGPAT4, AGPAT5, AKR1A1, AKR1B1, AKR1B10, AKR1B15, ALDH1B1, ALDH2, ALDH3A2, ALDH7A1, ALDH9A1, CEL, DGAT1, DGAT2, DGKA, DGKB, DGKD, DGKE, DGKH, DGKI, DGKQ, DGKZ, GK, GLA, GLYCTK, GPAM, GPAT2, GPAT3, GPAT4, LCLAT1, LIPC, LIPG, LPIN1, LPIN2, LPIN3, LPL, MBOAT1, MBOAT2, MGLL, MOGAT2, MOGAT3, PLPP1, PLPP2, PLPP3, PLPP4, PLPP5, PNPLA2, PNPLA3, TKFC
Column: loae018_suppl_Supplementary_Table_S2.xlsx-RAW_GSEA-Unnamed_57

Genes (88): ACHE, ADPRM, AGPAT1, AGPAT2, AGPAT3, AGPAT4, AGPAT5, CDIPT, CDS1, CDS2, CEPT1, CHKA, CHKB, CHPT1, CRLS1, DGKA, DGKB, DGKD, DGKE, DGKH, DGKI, DGKQ, DGKZ, ETNK1, ETNK2, ETNPPL, GNPAT, GPAM, GPAT2, GPAT3, GPAT4, GPCPD1, GPD1, GPD1L, GPD2, JMJD7-PLA2G4B, LCAT, LCLAT1, LPCAT1, LPCAT2, LPCAT3, LPCAT4, LPGAT1, LPIN1, LPIN2, LPIN3, LYPLA1, LYPLA2, MBOAT1, MBOAT2, MBOAT7, PCYT1A, PCYT1B, PCYT2, PEMT, PGS1, PHOSPHO1, PISD, PLA2G10, PLA2G12A, PLA2G15, PLA2G2D, PLA2G3, PLA2G4A, PLA2G4B, PLA2G4C, PLA2G4D, PLA2G4E, PLA2G4F, PLA2G6, PLAAT2, PLAAT3, PLB1, PLD1, PLD2, PLD3, PLD4, PLPP1, PLPP2, PLPP3, PLPP4, PLPP5, PNPLA6, PNPLA7, PTDSS1, PTDSS2, SELENOI, TAFAZZIN
Column: loae018_suppl_Supplementary_Table_S2.xlsx-RAW_GSEA-Unnamed_65

Genes (23): ALOX15, CYP1A2, CYP2C19, CYP2C8, CYP2C9, CYP2E1, CYP2J2, CYP3A4, JMJD7-PLA2G4B, PLA2G10, PLA2G12A, PLA2G2D, PLA2G3, PLA2G4A, PLA2G4B, PLA2G4C, PLA2G4D, PLA2G4E, PLA2G4F, PLA2G6, PLAAT2, PLAAT3, PLB1
Column: loae018_suppl_Supplementary_Table_S2.xlsx-RAW_GSEA-Unnamed_73

Genes (15): ACOT8, ACOX2, AKR1C4, AKR1D1, AMACR, BAAT, CH25H, CYP27A1, CYP39A1, CYP7B1, CYP8B1, HSD17B4, HSD3B7, SCP2, SLC27A5
Column: loae018_suppl_Supplementary_Table_S2.xlsx-RAW_GSEA-Unnamed_81

Genes (49): ACER1, ACER2, ACER3, ARSA, ASAH1, ASAH2, B4GALNT1, B4GALT5, B4GALT6, CERK, CERS1, CERS2, CERS4, CERS5, CERS6, DEGS1, GAL3ST1, GALC, GBA1, GBA2, GLA, GLB1, HEXA, HEXB, KDSR, NEU1, NEU2, NEU3, PLPP1, PLPP2, PLPP3, PSAP, PSAPL1, SGMS1, SGMS2, SGPL1, SGPP1, SGPP2, SMPD1, SMPD2, SMPD3, SMPD4, SPHK1, SPHK2, SPTLC1, SPTLC2, SPTLC3, UGCG, UGT8
Column: loae018_suppl_Supplementary_Table_S2.xlsx-RAW_GSEA-Unnamed_89

Genes (20): CEL, CYP24A1, CYP27B1, CYP2R1, CYP51A1, DHCR24, DHCR7, EBP, FDFT1, HSD17B7, LBR, LIPA, LSS, MSMO1, NSDHL, SC5D, SOAT1, SOAT2, SQLE, TM7SF2
Column: loae018_suppl_Supplementary_Table_S2.xlsx-RAW_GSEA-Unnamed_97

Genes (38): AKR1C1, AKR1C2, AKR1C3, AKR1C4, AKR1D1, COMT, CYP11A1, CYP1A1, CYP1A2, CYP1B1, CYP21A2, CYP2E1, CYP3A4, CYP3A5, CYP3A7, CYP3A7-CYP3A51P, CYP7B1, DHRS11, HSD11B1L, HSD11B2, HSD17B1, HSD17B11, HSD17B12, HSD17B2, HSD17B6, HSD17B7, HSD17B8, LRTOMT, SRD5A1, SRD5A3, STS, SULT1E1, SULT2B1, UGT1A6, UGT2A1, UGT2B17, UGT2B4, UGT2B7
Column: loae018_suppl_Supplementary_Table_S2.xlsx-RAW_GSEA-Unnamed_105

Genes (169): ACE, ADAM17, ADAM8, ADGRA2, ADGRL4, AKAP12, AKT2, ALDH1A2, ALDH1A3, AMMECR1, ANGPTL4, ANKH, ANO1, ANXA10, ARG1, ATG10, AVL9, BIRC3, BMP2, BPGM, BTBD3, BTC, C3AR1, CAB39L, CBL, CBR4, CBX8, CCL20, CCND2, CCSER2, CD37, CDADC1, CFB, CFH, CLEC4A, CMKLR1, CPE, CROT, CSF2, CSF2RA, CTSS, CXCL10, CXCR4, DCBLD2, DNMBP, DOCK2, DUSP6, EMP1, ENG, EPB41L3, EPHB2, EREG, ERO1A, ETS1, ETV1, ETV4, ETV5, EVI5, F2RL1, FBXO4, FCER1G, FLT4, FUCA1, GABRA3, GALNT3, GFPT2, GLRX, GNG11, GPNMB, GPRC5B, HBEGF, HDAC9, HKDC1, HOXD11, ID2, IGF2, IGFBP3, IL1B, IL2RG, IL33, IL36R, IL7R, INHBA, ITGA2, ITGB2, ITGBL1, JUP, KCNN4, KIF5C, KLF4, LAPTM5, LAT2, LCP1, LIF, LY96, MAFB, MALL, MAP3K1, MAP4K1, MAP7, MMD, MMP11, MMP9, MPZL2, MTMR10, NAP1L2, NIN, NR0B2, NR1H4, NRP1, PDCD1LG2, PECAM1, PIGR, PLAT, PLAU, PLAUR, PLEK2, PPP1R15A, PRDM1, PRELID3B, PRKG2, PRRX1, PSMB8, PTBP2, PTCD2, PTGS2, PTPRR, RABGAP1L, RBM4, RBP4, RELN, RGS16, SATB1, SCG3, SCG5, SCN1B, SDCCAG8, SEMA3B, SLPI, SNAP25, SNAP91, SOX9, SPARCL1, SPON1, SPP1, SPRY2, ST6GAL1, STRN, TFPI, TMEM100, TMEM158, TNFAIP3, TNFRSF1B, TOR1AIP2, TPH1, TRAF1, TRIB1, TRIB2, TSPAN1, TSPAN13, TSPAN7, USH1C, USP12, VWA5A, WDR33, WNT7A, YRDC, ZNF277, ZNF639
Column: loae018_suppl_Supplementary_Table_S3.xlsx-raw_gsea-Unnamed_1

Genes (199): ABCF2, ACACA, ACLY, ACSL3, ACTR2, ACTR3, ADD3, ADIPOR2, AK4, ALDOA, ARPC5L, ASNS, ATP2A2, ATP5MC1, ATP6V1D, AURKA, BCAT1, BHLHE40, BTG2, BUB1, CACYBP, CALR, CANX, CCNF, CCNG1, CCT6A, CD9, CDC25A, CDKN1A, CFP, COPS5, CORO1A, CTH, CTSC, CXCR4, CYB5B, CYP51A1, DAPP1, DDIT3, DDIT4, DDX39A, DHCR24, DHCR7, DHFR, EBP, EDEM1, EEF1E1, EGLN3, EIF2S2, ELOVL5, ELOVL6, ENO1, EPRS1, ERO1A, ETF1, FADS1, FADS2, FDXR, FGL2, FKBP2, G6PD, GAPDH, GBE1, GCLC, GGA2, GLA, GLRX, GMPS, GOT1, GPI, GSK3B, GSR, GTF2H1, HK2, HMBS, HMGCR, HMGCS1, HPRT1, HSP90B1, HSPA4, HSPA5, HSPA9, HSPD1, HSPE1, IDH1, IDI1, IFI30, IFRD1, IMMT, INSIG1, ITGB2, LDHA, LDLR, LGMN, LTA4H, M6PR, MAP2K3, MCM2, MCM4, ME1, MLLT11, MTHFD2, MTHFD2L, NAMPT, NFIL3, NFKBIB, NFYC, NHERF1, NIBAN1, NMT1, NUFIP1, NUP205, NUPR1, P4HA1, PDAP1, PDK1, PFKL, PGK1, PGM1, PHGDH, PIK3R3, PITPNB, PLK1, PLOD2, PNO1, PNP, POLR3G, PPA1, PPIA, PPP1R15A, PRDX1, PSAT1, PSMA3, PSMA4, PSMB5, PSMC2, PSMC4, PSMC6, PSMD12, PSMD13, PSMD14, PSME3, PSMG1, PSPH, QDPR, RAB1A, RDH11, RIT1, RPA1, RPN1, RRM2, RRP9, SC5D, SCD, SDF2L1, SEC11A, SERP1, SERPINH1, SHMT2, SKAP2, SLA, SLC1A4, SLC1A5, SLC2A1, SLC2A3, SLC37A4, SLC6A6, SLC7A11, SLC7A5, SORD, SQLE, SQSTM1, SRD5A1, SSR1, STARD4, STC1, STIP1, SYTL2, TBK1, TCEA1, TES, TFRC, TM7SF2, TMEM97, TOMM40, TPI1, TRIB3, TUBA4A, TUBG1, TXNRD1, UBE2D3, UCHL5, UFM1, UNG, USO1, VLDLR, WARS1, XBP1, YKT6
Column: loae018_suppl_Supplementary_Table_S3.xlsx-raw_gsea-Unnamed_9

Genes (193): ABCA1, ACKR3, AREG, ATF3, ATP2B1, B4GALT1, B4GALT5, BCL2A1, BCL3, BCL6, BHLHE40, BIRC2, BIRC3, BMP2, BTG1, BTG2, BTG3, CCL2, CCL20, CCL5, CCN1, CCND1, CCNL1, CCRL2, CD44, CD69, CD83, CDKN1A, CEBPB, CEBPD, CFLAR, CLCF1, CSF1, CSF2, CXCL1, CXCL10, CXCL11, CXCL2, CXCL3, DENND5A, DNAJB4, DRAM1, DUSP1, DUSP2, DUSP4, DUSP5, EDN1, EFNA1, EGR1, EGR2, EGR3, EHD1, EIF1, ETS2, F2RL1, F3, FJX1, FOS, FOSB, FOSL1, FOSL2, FUT4, GADD45A, GADD45B, GCH1, GEM, GFPT2, GPR183, HBEGF, HES1, ICAM1, ICOSLG, ID2, IER2, IER3, IER5, IFIH1, IFIT2, IFNGR2, IL15RA, IL18, IL1A, IL1B, IL23A, IL6, IL6ST, IL7R, INHBA, IRF1, IRS2, JAG1, JUN, JUNB, KDM6B, KLF10, KLF2, KLF4, KLF6, KLF9, KYNU, LAMB3, LDLR, LIF, LITAF, MAFF, MAP2K3, MAP3K8, MARCKS, MCL1, MXD1, MYC, NAMPT, NFAT5, NFE2L2, NFIL3, NFKB1, NFKB2, NFKBIA, NFKBIE, NINJ1, NR4A1, NR4A2, NR4A3, OLR1, PANX1, PDE4B, PDLIM5, PER1, PFKFB3, PHLDA1, PHLDA2, PLAU, PLAUR, PLEK, PLK2, PLPP3, PMEPA1, PNRC1, PPP1R15A, PTGER4, PTGS2, PTPRE, PTX3, RCAN1, REL, RELA, RELB, RHOB, RIGI, RIPK2, RNF19B, SAT1, SDC4, SERPINB2, SERPINB8, SERPINE1, SGK1, SIK1, SLC16A6, SLC2A3, SLC2A6, SMAD3, SNN, SOCS3, SOD2, SPHK1, SPSB1, SQSTM1, STAT5A, TANK, TAP1, TGIF1, TIPARP, TLR2, TNC, TNFAIP2, TNFAIP3, TNFAIP6, TNFAIP8, TNFRSF9, TNFSF9, TNIP1, TNIP2, TRAF1, TRIB1, TRIP10, TSC22D1, TUBB2A, VEGFA, YRDC, ZBTB10, ZC3H12A, ZFP36
Column: loae018_suppl_Supplementary_Table_S3.xlsx-raw_gsea-Unnamed_17

Genes (191): ACKR3, ADM, ADORA2B, AK4, AKAP12, ALDOA, ALDOB, ALDOC, AMPD3, ANGPTL4, ANKZF1, ANXA2, ATF3, ATP7A, B3GALT6, B4GALNT2, BCAN, BCL2, BGN, BHLHE40, BNIP3L, BTG1, CA12, CASP6, CAV1, CAVIN1, CAVIN3, CCN1, CCN2, CCN5, CCNG2, CDKN1A, CDKN1B, CDKN1C, CHST2, CHST3, CITED2, COL5A1, CP, CSRP2, CXCR4, DCN, DDIT3, DDIT4, DPYSL4, DTNA, DUSP1, EDN2, EFNA1, EFNA3, EGFR, ENO1, ENO2, ENO3, ERO1A, ERRFI1, ETS1, EXT1, F3, FAM162A, FBP1, FOS, FOSL2, FOXO3, GAA, GALK1, GAPDH, GAPDHS, GBE1, GCK, GCNT2, GLRX, GPC1, GPI, GRHPR, GYS1, HACL2, HDLBP, HEXA, HK1, HK2, HMOX1, HOXB9, HS3ST1, HSPA5, IDS, IER3, IGFBP1, IGFBP3, IL6, INHA, IRS2, ISG20, JMJD6, JUN, KDELR3, KDM3A, KIF5A, KLF6, KLF7, KLHL24, LARGE1, LDHA, LDHC, LOX, LXN, MAFF, MAP3K1, MIF, MT1E, MT2A, MXI1, MYH9, NAGK, NDRG1, NDST1, NDST2, NEDD4L, NFIL3, NOCT, NR3C1, P4HA1, P4HA2, PAM, PCK1, PDGFB, PDK1, PDK3, PFKFB3, PFKL, PFKP, PGF, PGK1, PGM1, PGM2, PHKG1, PIM1, PKLR, PLAC8, PLAUR, PLIN2, PNRC1, PPARGC1A, PPFIA4, PPP1R15A, PPP1R3C, PRDX5, PRKCA, PYGM, RBPJ, RORA, S100A4, SAP30, SCARB1, SDC2, SDC3, SDC4, SELENBP1, SERPINE1, SIAH2, SLC25A1, SLC2A1, SLC2A3, SLC2A5, SLC37A4, SLC6A6, SRPX, STBD1, STC1, STC2, SULT2B1, TES, TGFB3, TGFBI, TGM2, TIPARP, TKTL1, TMEM45A, TNFAIP3, TPBG, TPD52, TPI1, TPST2, UGP2, VEGFA, VHL, VLDLR, WSB1, XPNPEP1, ZFP36, ZNF292
Column: loae018_suppl_Supplementary_Table_S3.xlsx-raw_gsea-Unnamed_25

Genes (179): ADAM19, AGER, AHCY, AHNAK, AHR, ALCAM, AMACR, ANXA4, APLP1, ARL4A, BATF3, BCL2, BCL2L1, BHLHE40, BMP2, BMPR2, CAPG, CAPN3, CASP3, CCND2, CCND3, CCNE1, CCR4, CD44, CD79B, CD81, CD83, CD86, CDC42SE2, CDC6, CDCP1, CDKN1C, CISH, CKAP4, COCH, COL6A1, CSF1, CSF2, CST7, CTSZ, CXCL10, CYFIP1, DCPS, DENND5A, DHRS3, ECM1, EEF1AKMT1, EMP1, ENO3, ENPP1, EOMES, ETFBKMT, ETV4, F2RL2, FAH, FGL2, FLT3LG, FURIN, GABARAPL1, GADD45B, GALM, GBP4, GLIPR2, GPR65, GPR83, GPX4, GSTO1, HIPK2, HK2, HUWE1, HYCC2, IFITM3, IFNGR1, IGF1R, IGF2R, IKZF2, IKZF4, IL10, IL18R1, IL1R2, IL2RA, IL2RB, IL33R, IL3RA, IL4R, IRF4, IRF6, ITGA6, ITGAE, ITGAV, ITIH5, KLF6, LCLAT1, LIF, LRIG1, LRRC8C, MAFF, MAP3K8, MAPKAPK2, MUC1, MXD1, MYC, MYO1C, MYO1E, NCOA3, NCS1, NDRG1, NFIL3, NFKBIZ, NOP2, NRP1, NT5E, ODC1, P2RX4, P4HA1, PDCD2L, PHLDA1, PHTF2, PIM1, PLAGL1, PLEC, PLIN2, PLPP1, PLSCR1, PNP, POU2F1, PRAF2, PRKCH, PRNP, PTCH1, PTGER2, PTH1R, PTRH2, PUS1, RABGAP1L, RGS16, RHOB, RHOH, RNH1, RORA, S100A1, SCN9A, SELL, SERPINB6, SERPINC1, SH3BGRL2, SHE, SLC1A5, SLC29A2, SLC2A3, SLC39A8, SMPDL3A, SNX14, SNX9, SOCS1, SOCS2, SPP1, SPRED2, SPRY4, ST3GAL4, SWAP70, SYNGR2, SYT11, TGM2, TLR7, TNFRSF18, TNFRSF1B, TNFRSF21, TNFRSF4, TNFRSF9, TNFSF10, TNFSF11, TRAF1, TTC39B, TWSG1, UCK2, UMPS, WLS, XBP1
Column: loae018_suppl_Supplementary_Table_S3.xlsx-raw_gsea-Unnamed_33

Genes (180): ABI3BP, ACTA2, ADAM12, ANPEP, APLP1, AREG, BASP1, BDNF, BGN, BMP1, CALD1, CALU, CAP2, CAPG, CCN1, CCN2, CD44, CD59, CDH2, CDH6, COL11A1, COL12A1, COL16A1, COL1A1, COL1A2, COL3A1, COL4A1, COL4A2, COL5A1, COL5A2, COL5A3, COL6A2, COL7A1, COL8A2, COLGALT1, COPA, CRLF1, CTHRC1, CXCL1, CXCL8, DAB2, DCN, DKK1, DPYSL3, DST, ECM1, ECM2, EDIL3, EFEMP2, ELN, EMP3, ENO2, FAP, FAS, FBLN1, FBLN2, FBLN5, FBN1, FBN2, FERMT2, FGF2, FLNA, FMOD, FN1, FOXC2, FSTL1, FSTL3, FUCA1, FZD8, GADD45A, GADD45B, GAS1, GEM, GJA1, GLIPR1, GPC1, GREM1, HTRA1, ID2, IGFBP3, IGFBP4, IL15, IL32, IL6, INHBA, ITGA2, ITGA5, ITGAV, ITGB1, ITGB3, ITGB5, JUN, LAMA1, LAMA2, LAMA3, LAMC1, LAMC2, LGALS1, LOX, LOXL1, LOXL2, LRP1, LUM, MATN2, MATN3, MCM7, MEST, MFAP5, MMP1, MMP14, MMP2, MSX1, MYL9, MYLK, NID2, NNMT, NOTCH2, NT5E, OXTR, P3H1, PCOLCE, PCOLCE2, PDGFRB, PFN2, PLAUR, PLOD1, PLOD2, PLOD3, PMEPA1, PMP22, PPIB, PRRX1, PTHLH, PTX3, PVR, QSOX1, RGS4, RHOB, SAT1, SCG2, SDC1, SDC4, SERPINE1, SERPINE2, SERPINH1, SGCB, SGCD, SGCG, SLC6A8, SLIT2, SLIT3, SNAI2, SNTB1, SPARC, SPOCK1, SPP1, TAGLN, TFPI2, TGFB1, TGFBI, TGFBR3, TGM2, THBS1, THBS2, THY1, TIMP1, TIMP3, TNC, TNFAIP3, TNFRSF11B, TNFRSF12A, TPM1, TPM2, TPM4, VCAN, VEGFA, VEGFC, VIM, WIPF1, WNT5A
Column: loae018_suppl_Supplementary_Table_S3.xlsx-raw_gsea-Unnamed_41

Genes (112): ACOX2, ADAM9, ANG, ANXA1, APOA1, APOC1, ARF4, BMP1, C1R, C1S, C2, C3, C8G, CAPN2, CAPN5, CASP9, CD9, CFB, CFD, CFH, CFI, CLU, CPB2, CPQ, CRIP2, CSRP1, CTSB, CTSH, CTSK, CTSO, CTSV, DCT, DPP4, DUSP14, DUSP6, F10, F11, F12, F2, F2RL2, F3, F8, FBN1, FGA, FGG, FN1, FURIN, FYN, GDA, GNB2, GNG12, GP1BA, GSN, HMGCS2, HNF4A, HTRA1, ISCU, ITGA2, ITGB3, KLF7, LAMP2, LEFTY2, LGMN, LRP1, LTA4H, MAFF, MASP2, MMP1, MMP11, MMP14, MMP15, MMP2, MMP7, MMP9, MSRB2, MST1, OLR1, PDGFB, PECAM1, PEF1, PLAT, PLAU, PLEK, PLG, PREP, PROC, PROS1, PROZ, PRSS23, RABIF, RAC1, RAPGEF3, RGN, S100A1, S100A13, SERPINA1, SERPINB2, SERPINC1, SERPINE1, SH2B2, SIRT2, SPARC, TF, TFPI2, THBD, THBS1, TIMP1, TIMP3, TMPRSS6, USP11, VWF, WDR1
Column: loae018_suppl_Supplementary_Table_S3.xlsx-raw_gsea-Unnamed_49

Genes (176): ABCA1, ABI1, ACVR1B, ACVR2A, ADGRE1, ADM, ADORA2B, ADRM1, AHR, APLNR, AQP9, ATP2A2, ATP2B1, ATP2C1, AXL, BDKRB1, BEST1, BST2, BTG2, C3AR1, C5AR1, CALCRL, CCL17, CCL2, CCL20, CCL22, CCL24, CCL5, CCR7, CCRL2, CD14, CD40, CD55, CD69, CD70, CD82, CDKN1A, CHST2, CMKLR1, CSF1, CSF3, CXCL10, CXCL11, CXCL8, CXCR6, CYBB, DCBLD2, EBI3, EDN1, EIF2AK2, EMP3, EREG, F3, FFAR2, FPR1, FZD5, GABBR1, GCH1, GNA15, GNAI3, GP1BA, GPR132, GPR183, HAS2, HBEGF, HIF1A, HRH1, ICAM1, ICAM4, ICOSLG, IFITM1, IFNAR1, IFNGR2, IL10, IL15, IL15RA, IL18, IL18R1, IL18RAP, IL1A, IL1B, IL1R1, IL2RB, IL4R, IL6, IL7R, INHBA, IRAK2, IRF1, IRF7, ITGA5, ITGB3, ITGB8, KCNJ2, KIF1B, KLF6, LAMP3, LCK, LDLR, LIF, LTA, LY6E, LYN, MEFV, MET, MMP14, MXD1, MYC, NAMPT, NFKB1, NFKBIA, NLRP3, NMI, NMUR1, NOD2, NPFFR2, OLR1, OPRK1, OSM, OSMR, P2RX4, P2RX7, P2RY2, PCDH7, PDE4B, PDPN, PIK3R5, PLAUR, PSEN1, PTAFR, PTGER2, PTGER4, PTGIR, PTPRE, PVR, RAF1, RASGRP1, RELA, RGS16, RHOG, RIPK2, RNF144B, ROS1, RTP4, SCARF1, SCN1B, SELENOS, SELL, SEMA4D, SERPINE1, SGMS2, SLC11A2, SLC1A2, SLC28A2, SLC31A1, SLC31A2, SLC4A4, SLC7A1, SLC7A2, SPHK1, SRI, STAB1, TACR1, TAPBP, TIMP1, TLR1, TLR2, TLR3, TNFAIP6, TNFRSF1B, TNFRSF9, TNFSF10, TNFSF15, TNFSF9, TPBG, VIP
Column: loae018_suppl_Supplementary_Table_S3.xlsx-raw_gsea-Unnamed_57

Genes (33): ACHE, ADGRG1, CDK5R1, CDK6, CELSR1, CRMP1, DPYSL2, ETS2, GLI1, HEY1, HEY2, L1CAM, LDB1, MYH9, NF1, NRCAM, NRP1, NRP2, OPHN1, PLG, PML, PTCH1, RASA1, RTN1, SCG2, SHH, SLIT1, THY1, TLE1, TLE3, UNC5C, VEGFA, VLDLR
Column: loae018_suppl_Supplementary_Table_S3.xlsx-raw_gsea-Unnamed_65

Genes (27): ADA, ADA2, ADK, ADSL, ADSS1, ADSS2, ALLC, AMPD2, AMPD3, APRT, GDA, GMPR, GMPR2, GMPS, HPRT1, IMPDH1, IMPDH2, LACC1, NT5C, NT5C1A, NT5C1B, NT5C2, NT5DC4, NT5E, NT5M, PNP, XDH
Column: loae018_suppl_Supplementary_Table_S3.xlsx-raw_gsea-Unnamed_73

Genes (193): ABCA1, ABCB8, ACAA2, ACADM, ACADS, ACLY, ACO2, ACOX1, ADCY6, ADIPOQ, ADIPOR2, AGPAT3, AIFM1, AK2, ALDH2, ALDOA, ANGPT1, ANGPTL4, APLP2, APOE, ARAF, ARL4A, ATL2, ATP1B3, ATP5PO, BAZ2A, BCKDHA, BCL2L13, BCL6, C3, CAT, CAVIN1, CAVIN2, CCNG2, CD151, CD302, CD36, CDKN2C, CHCHD10, CHUK, CMBL, CMPK1, COL15A1, COL4A1, COQ3, COQ5, COQ9, COX6A1, COX7B, COX8A, CPT2, CRAT, CS, CYC1, DBT, DDT, DECR1, DGAT1, DHCR7, DHRS7, DHRS7B, DLAT, DLD, DNAJB9, DNAJC15, DRAM2, ECH1, ECHS1, ELMOD3, ELOVL6, ENPP2, EPHX2, ESRRA, ESYT1, ETFB, FAH, FZD4, G3BP2, GADD45A, GBE1, GHITM, GPAM, GPAT4, GPD2, GPHN, GPX3, GPX4, GRPEL1, HADH, HIBCH, HSPB8, IDH1, IDH3A, IDH3G, IFNGR1, IMMT, ITGA7, ITIH5, ITSN1, JAGN1, LAMA4, LEP, LIFR, LIPE, LPCAT3, LPL, LTC4S, MAP4K3, MCCC1, MDH2, ME1, MGLL, MGST3, MIGA2, MRAP, MRPL15, MTARC2, MTCH2, MYLK, NABP1, NDUFA5, NDUFAB1, NDUFB7, NDUFS3, NKIRAS1, NMT1, OMD, PDCD4, PEMT, PEX14, PFKFB3, PFKL, PGM1, PHLDB1, PHYH, PIM3, PLIN2, POR, PPARG, PPM1B, PPP1R15B, PRDX3, PREB, PTCD3, PTGER3, QDPR, RAB34, REEP5, REEP6, RETSAT, RIOK3, RMDN3, RNF11, RREB1, RTN3, SAMM50, SCARB1, SCP2, SDHB, SDHC, SLC19A1, SLC1A5, SLC25A1, SLC25A10, SLC27A1, SLC5A6, SLC66A3, SNCG, SOD1, SORBS1, SOWAHC, SPARCL1, SQOR, SSPN, STAT5A, STOM, SUCLG1, SULT1A1, TALDO1, TANK, TKT, TOB1, TST, UBC, UBQLN1, UCK1, UCP2, UQCR10, UQCR11, UQCRC1, UQCRQ, VEGFB, YWHAG
Column: loae018_suppl_Supplementary_Table_S3.xlsx-raw_gsea-Unnamed_81

Genes (40): ADAM17, AXIN1, AXIN2, CCND2, CSNK1E, CTNNB1, CUL1, DKK1, DKK4, DVL2, FRAT1, FZD1, FZD8, GNAI1, HDAC11, HDAC2, HDAC5, HEY1, HEY2, JAG1, JAG2, KAT2A, LEF1, MAML1, MYC, NCOR2, NCSTN, NKD1, NOTCH1, NOTCH4, NUMB, PPARD, PSEN2, PTCH1, RBPJ, SKP2, TCF7, TP53, WNT5B, WNT6
Column: loae018_suppl_Supplementary_Table_S3.xlsx-raw_gsea-Unnamed_89

Genes (147): ABCB11, ABCG4, ACTC1, ADRA2C, AKR1B10, ALOX12B, ARHGDIG, ARPP21, ASB7, ATP4A, ATP6V1B1, BARD1, BMPR1B, BRDT, BTG2, C5, CACNA1F, CAMK1D, CAPN9, CCDC106, CDH16, CDKAL1, CELSR2, CHST2, CKM, CLDN16, CLPS, CLSTN3, COL2A1, COPZ2, COQ8A, CPA2, CPEB3, CYP39A1, DLK2, DTNB, EDAR, EDN1, EDN2, EFHD1, EGF, ENTPD7, EPHA5, FGF22, FGFR3, FGGY, GAMT, GDNF, GP1BA, GP2, GPR19, GPR3, GPRC5C, GRID2, GTF3C5, HNF1A, HSD11B2, HTR1D, IDUA, IFI44L, IL5, ITGB1BP2, ITIH3, KCND1, KCNE2, KCNMB1, KCNN1, KCNQ2, KLK7, KMT2D, KRT15, KRT5, LFNG, LYPD3, MACROH2A2, MAGIX, MAST3, MEFV, MFSD6, MSH5, MTHFR, MX1, MYO15A, MYOT, NOS1, NPHS1, NPY4R, NR4A2, NR6A1, NRIP2, P2RX6, PCDHB1, PDE6B, PDK2, PLAG1, PRKN, PRODH, PTGFR, PTPRJ, RGS11, RIBC2, RSAD2, RYR1, RYR2, SELENOP, SERPINA10, SERPINB2, SGK1, SHOX2, SIDT1, SKIL, SLC12A3, SLC16A7, SLC25A23, SLC29A3, SLC30A3, SLC38A3, SLC5A5, SLC6A14, SLC6A3, SMPX, SNN, SPHK2, SPRR3, SPTBN2, STAG3, SYNPO, TAS2R4, TCF7L1, TENM2, TENT5C, TFCP2L1, TFF2, TG, TGFB2, TGM1, THRB, TNNI3, UGT2B17, UPK3B, VPS50, WNT16, YBX2, YPEL1, ZBTB16, ZC2HC1C, ZNF112
Column: loae018_suppl_Supplementary_Table_S3.xlsx-raw_gsea-Unnamed_97

Genes (188): ADAR, APOL6, ARID5B, ARL4A, AUTS2, B2M, BANK1, BATF2, BPGM, BST2, BTG1, C1R, C1S, CASP1, CASP3, CASP4, CASP7, CASP8, CCL2, CCL5, CD274, CD38, CD40, CD69, CD74, CD86, CDKN1A, CFB, CFH, CIITA, CMKLR1, CMTR1, CSF2RB, CXCL10, CXCL11, DDX60, DHX58, EIF2AK2, EIF4E3, FAS, FCGR1A, FGL2, FPR1, GBP4, GBP6, GCH1, GPR18, HELZ2, HERC6, HIF1A, HLA-A, HLA-B, HLA-DMA, HLA-DQA1, HLA-G, ICAM1, IDO1, IFI27, IFI30, IFI35, IFI44, IFI44L, IFIH1, IFIT1, IFIT2, IFIT3, IFITM2, IFITM3, IFNAR2, IL15, IL15RA, IL18BP, IL2RB, IL4R, IL6, IL7, IRF1, IRF2, IRF4, IRF5, IRF7, IRF9, ISG15, ISG20, ISOC1, ITGB7, JAK2, KLRK1, LAP3, LATS2, LGALS3BP, LY6E, LYSMD2, MARCHF1, MT2A, MTHFD2, MVP, MX1, MX2, MYD88, NAMPT, NCOA3, NFKB1, NFKBIA, NLRC5, NMI, NOD1, NUP93, OAS2, OAS3, OASL, OGFR, P2RY14, PARP12, PARP14, PDE4B, PELI1, PFKP, PIM1, PLA2G4A, PLSCR1, PML, PNP, PNPT1, PSMA2, PSMA3, PSMB10, PSMB2, PSMB8, PSMB9, PSME1, PSME2, PTGS2, PTPN1, PTPN2, PTPN6, RAPGEF6, RBCK1, RIGI, RIPK1, RIPK2, RNF213, RNF31, RSAD2, RTP4, SAMD9L, SAMHD1, SECTM1, SLAMF7, SLC25A28, SOCS1, SOCS3, SOD2, SP110, SPPL2A, SRI, SSPN, ST3GAL5, ST8SIA4, STAT1, STAT2, STAT3, STAT4, TAP1, TAPBP, TDRD7, TMT1B, TNFAIP2, TNFAIP3, TNFAIP6, TNFSF10, TOR1B, TRAFD1, TRIM14, TRIM21, TRIM25, TRIM26, TXNIP, UBE2L6, UPP1, USP18, VAMP5, VAMP8, WARS1, XAF1, XCL1, ZBP1, ZNFX1
Column: loae018_suppl_Supplementary_Table_S3.xlsx-raw_gsea-Unnamed_105

Paper: PMC11749550
